Paper: PMC13736488
Gene lists read by software from the paper's tables and supplementary files (Rummagene). Names were converted to human gene symbols, whatever the organism studied; row order is not kept.

Column: 41380_2026_3768_MOESM2_ESM.docx-3-Gene_Name
Genes (434): AAMP AASDH ABHD17A ACAP2 ACSBG2 ACTL7A ACTN3 ADAM20 ADAT3 ADGRG4 ADRM1 AIP ALKBH2 ALKBH4 ANAPC11 ANKRD26 ANXA8 AP2S1 ARID2 ARPC1A ASB14 ATG4D ATP5F1E ATP5MC1 ATP5MC3 ATP5ME ATP5MK ATP5PF ATP6V1G1 ATP9B AURKAIP1 BAD BBLN BCKDK BEX2 BLVRA BMP2K BOLA2B BTLA C10orf95 C19orf53 C1orf122 C5orf58 CALHM3 CCDC12 CCDC124 CCDC186 CCL28 CEACAM20 CELF6 CENPX CEP290 CEP295 CEP57 CFAP410 CHCHD1 CHCHD5 CHLSN CIAO2B CKS1B CLCC1 CNIH2 COMMD4 COMMD6 COPS9 COX14 COX4I1 COX5B COX6A1 COX6B1 COX7A2 COX7C COX8A COXFA4 CPHXL2 CRACDL CRIP2 CRYGD CSTB CTU2 CYB5D1 CYC1 CYP2C9 DAPK3 DCLRE1C DCP1B DCTPP1 DDT DEFB134 DENND4A DGUOK DHRS9 DMP1 DNPH1 DPCD DRAP1 DUSP15 DYNLL1 DYNLT1 ECHS1 EDF1 EID2 EIF6 ELOB ELOC ELOF1 ELP5 EMD EPX ERH ERO1B ETFDH EXOSC3 FAAP20 FABP5 FAM153A FAM209A FAM3B FAM50A FAU FBXL20 FIS1 FKTN FLOT1 GABARAP GABRR3 GALK1 GAPVD1 GATD3 GDNF GFUS GGTLC3 GIT2 GJB1 GLYATL1B GNB2 GOLGB1 GON7 GPS1 GPX2 GPX4 GSTT2 GTF2A2 H2AC14 H2BC17 HAVCR1 HCAR2 HCFC1R1 HDAC3 HDHD3 HIKESHI HINT1 HLTF HMBOX1 HMBS HSD17B10 HSPBP1 ICAM3 IFI27L2 IFNA5 IFNGR2 IL18RAP IL1R2 IL36R INHBC INKA1 INO80D ITGBL1 ITPA JMJD1C JMJD4 JMY KANSL1L KBTBD12 KCNA7 KCNJ15 KCNMB3 KERA KIAA0825 KIAA1328 KIF6 KLB KLF1 KLF16 KLRB1 KLRK1 KPNA7 KPTN KRT10 KRT33B KRT77 LAMTOR4 LAMTOR5 LCORL LGALS9B LRIG2 LSM7 LTN1 LVRN LY6L MALSU1 MAP2K3 MAP3K7CL MAP6D1 MARF1 MCIDAS MCRIP1 MED30 MED4 METTL26 MLYCD MON2 MORC3 MPC1L MRPL12 MRPL13 MRPL14 MRPL21 MRPL33 MRPL34 MRPL41 MRPL43 MRPL51 MRPL57 MRPL58 MRPS12 MRPS21 MRPS26 MRPS34 MSRB1 MUC20 MYL12B MYL6 MYO3B MZT2B NAA20 NAA38 NAB2 NAT14 NDUFA1 NDUFA2 NDUFA8 NDUFB2 NDUFB3 NDUFB4 NDUFB6 NDUFB7 NDUFC1 NDUFS3 NDUFS6 NDUFS8 NEDD8 NENF NEXN NFKBIB NFKBIE NHLRC2 NHP2 NICOL1 NIP7 NOL8 NOP10 NPM3 NR2F6 NTHL1 NUDT8 NUTF2 NXNL1 OAZ1 OGA OXLD1 PAPOLB PAX4 PAXX PCBP1 PCMTD1 PDC PDE6H PET117 PEX16 PEX39 PFDN6 PGP PHC3 PHF5A PHPT1 PIM1 PIM3 PIN1 PKIG PLEKHJ1 PLGRKT POFUT3 POLR2F POLR2I POLR2J POLR2L POMP POP5 POP7 POU2F1 PPP1R14B PPP4C PRDX3 PRDX5 PRODH PROK1 PROP1 PRPF18 PRR4 PSMA7 PSMB4 PSMG3 PTPA RAB44 RAB5IF RABAC1 RANBP1 RARA RBAK RBBP6 RBM41 REX1BD RICTOR RINT1 RNF208 RNF7 ROMO1 RPA3 RPL24 RPL26L1 RPL41 RPL9 RPLP1 RPLP2 RPS12 RPS19BP1 RPS27 RPS27A SBNO1 SCAND1 SDHAF2 SERPINA10 SETD5 SH2D1A SH3BGR SHARPIN SIDT1 SIGIRR SLC22A25 SLC25A31 SLC4A8 SLC66A2 SLIRP SLMAP SMYD4 SNF8 SNRNP25 SNRPC SNRPD2 SNRPE SNRPF SPATA2L SPCS1 SPDEF SPIN2A SPINK1 SPINK7 SSBP4 STX10 SURF2 TAF1 TAGAP TAS2R4 TAS2R5 TCEA2 THADA THAP11 TIMCC TIMM13 TIMM8B TMEM100 TMEM126A TMEM135 TMEM141 TMEM147 TMEM161B TMEM256 TMEM258 TMIGD2 TMPRSS11F TMSB4X TOMM7 TRAF6 TRIM68 TRIML2 TRIR TRMT112 TSPAN8 TSSC4 TUBG1 TXNDC17 UBA52 UBE2B UBE2J2 UBE2M UBL5 UBN2 UQCRQ VASP VN1R1 WDR54 YDJC ZC3H8 ZFP57 ZFPL1 ZIM2 ZNF141 ZNF182 ZNF195 ZNF197 ZNF280B ZNF283 ZNF286A ZNF33A ZNF37A ZNF451 ZNF513 ZNF527 ZNF546 ZNF568 ZNF638 ZNF780B ZNF891

Column: 41380_2026_3768_MOESM2_ESM.docx-7-Gene_Name
Genes (459): A2M ABCA1 ABCC3 ABCC4 ABHD12B ABI3BP ACTL7A ACTL8 ACTR5 ACVRL1 ACYP1 AHR AIMP2 AKNAD1 ALOX5AP ALPK1 ALPK2 AMHR2 ANGPT4 ANGPTL8 ANKRD23 ANKRD36 AOC2 AOC3 APCDD1L APLF ARHGAP29 ARID5B ASB13 ASS1 ATP5IF1 ATP6V0A4 B3GNT2 BAAT BACE2 BACH1 BDKRB2 BET1L BIRC3 BLTP2 BMP1 BRICD5 C1QL3 C1QTNF6 C1QTNF8 C1R C1S C3 C5orf47 C8G CA9 CAAP1 CACNG5 CALHM2 CATSPERQ CAV1 CAV2 CCDC144A CCDC62 CCL2 CCN3 CCND2 CD207 CD276 CD74 CDH1 CDIN1 CDYL CENPP CERS4 CHI3L1 CHRAC1 CHSY1 CKAP4 CLCA2 CLDN1 CLDN19 CLDN6 CLEC20A CLEC4D CLMP CLP1 CLPTM1L CMC2 CMTM2 CNBP CNOT12 COL4A4 COLEC11 CPA4 CPD CPM CRB1 CRTAP CRYGA CSTF1 CTRB1 CTSC CTSS CXCL1 CXCL11 CXCL2 CXCL5 CXCL6 CYB5A CYB5R5 DACT2 DCDC2B DDOST DEFB134 DERL3 DES DHX37 DMBT1 DMC1 DMGDH DNAH6 DNASE1L2 DNLZ DOCK2 DRAM1 DRC12 DRD5 DTX3L DUOXA2 DUSP28 DUSP3 ECHDC3 EIF2AK4 EIF3A EIF3B EIF3D ELF1 ELF3 EPHA1 EPHB4 EQTN ERICH2 ERVMER34-1 ESYT3 ETF1 ETV7 EYS FA2H FAAP24 FAHD2A FAM13A FAM156A FAM161A FAM53A FAM78A FGF17 FGF19 FHDC1 FKBP9 FLT3LG FMN1 FMO3 FNDC8 FOSL2 FOXD2 FURIN GALNT15 GALNT5 GALT GASK1A GBP1 GBP2 GCAT GEMIN8 GIMAP2 GJC3 GNGT2 GOLIM4 GPBAR1 GPD2 GPR146 GPR39 GPX5 GREM1 GRHL1 GRN GUCD1 GYPC H1-3 H2AC14 H4C12 HACL1 HBP1 HCFC2 HELZ2 HEXIM2 HFE HK3 HLA-DQB1 HLA-DRB1 HLA-DRB5 HMGA2 HOXA11 HOXA9 HOXD8 HPN HS3ST6 HSD17B1 HSPB9 HTATIP2 ICAM1 ICOSLG IL13RA1 IL17RB IL1R1 IL32 IL34 IL36R IRF2 IRF4 ITGA1 ITIH6 ITPRIPL1 KCNH6 KCNJ16 KCTD11 KIAA1217 KIF13B KLHDC7A KLHL41 KRT77 LATS2 LCN2 LEAP2 LGALS14 LGALS3 LGSN LIF LIPT2 LOXL4 LPCAT3 LPO LRIT2 LRRC31 LRRC63 LSG1 LTBP1 LY75 MAGEE2 MAL MAN2B1 MAP3K11 MARCHF10 MBD3L3 MCAM MCMDC2 MDFIC2 MEI1 MET MGAT1 MGMT MIDEAS MIMS2 MLN MMP19 MMP3 MMP9 MOCOS MRC2 MT1A MTMR14 MUL1 MYH2 MYH9 MYL12A MYO5B NAGA NBPF19 NDST1 NDUFB5 NEB NECTIN2 NEUROD6 NFKB1 NFKB2 NFKBIA NHERF4 NMNAT1 NMRK2 NOP53 NPC1 NPLOC4 NPM2 NPRL2 NR1I2 NRG2 NTMT2 NUAK2 NUDT18 NXPE1 OAF ODF1 OGFOD3 OLFML2B OMP OR3A2 OR7C1 OS9 P2RX4 P4HB PARP11 PCDH8 PCSK6 PDP1 PEA15 PGRMC2 PHLDA1 PIEZO2 PIK3AP1 PKM PLAT PLEKHA2 PLEKHA4 PLIN2 PLIN3 PML POC5 POFUT1 POLR2J2 POLRMT PRG4 PRH2 PRR16 PRSS23 PRX PSD3 PSEN1 PSKH1 PTGFRN PTPN6 PTS PURG PXDNL PYCARD R3HCC1L RAB32 RAB42 RAC2 RAP2B RARRES2 RASD1 RBM44 RBM45 RCBTB1 RECQL RELB RELL1 RESP18 RGPD4 RIN3 RINL RIPK4 RNASE4 RNF121 RNF139 RNF145 RNF32 ROPN1B ROR1 SBNO2 SBSPON SDC4 SDR42E1 SEPTIN14 SERPING1 SGPL1 SH3YL1 SHISA2 SHKBP1 SHMT1 SIM2 SIRPB1 SLA SLC11A2 SLC24A1 SLC25A40 SLC2A8 SLC35A2 SLC38A12 SLC44A1 SLC52A1 SLC6A13 SLITRK6 SMIM1 SMIM38 SMIM39 SMIM47 SNAI1 SNX8 SPHK1 SPOCD1 SPPL2C SPX STAP2 STEAP3 STIMATE-MUSTN1 SUPT6H TAPT1 TAS2R4 TASP1 TBXA2R TFIP11 TGFBI THEMIS TIPE3 TLCD3A TM4SF18 TMEM139 TMEM156 TMEM212 TMEM98 TNFAIP2 TNIP1 TNNC1 TP53 TP53RK TP63 TPH2 TPO TPST2 TPTE2 TRAF7 TRAM1 TRAPPC6A TRIM25 TST TTC16 TUBB6 TYW1 TYW1B TZMP1 VAMP5 VCAM1 VPS18 VSTM1 VTCN1 WDR81 WNT10A WTAP XKR8 ZBED3 ZBTB42 ZBTB49 ZC3HAV1L ZFP36L2 ZKSCAN3 ZNF180 ZNF217 ZNF385C ZNF665 ZNF706 ZNFX1 ZSCAN32

Column: 41380_2026_3768_MOESM2_ESM.docx-8-Gene_Name
Genes (1000): A2M ABCA1 ABCC2 ABCC3 ABCC4 ABI3BP ACKR1 ACKR4 ACOT12 ACOT9 ACSS3 ACTL7A ACTN1 ACVR2B ACVRL1 ADAM12 ADAM20 ADAM32 ADAM9 ADAT3 ADCYAP1R1 ADGRE2 ADGRL4 ADGRV1 ADPRH ADRA1A ADRB1 AFG1L AFP AGPAT2 AGTR2 AIMP2 AK3 AKNAD1 AKR1C8 ALDH3B1 ALDH6A1 ALG1 ALKBH2 ALOX12 ALPK1 ALPK2 ALX1 AMDHD2 AMER2 AMOT AMPD3 ANGPT1 ANKRD33 ANOS1 ANPEP APAF1 APCDD1L APEH APLF APLNR APOBEC3G APOL1 APOL6 ARFIP2 ARHGAP1 ARHGAP29 ARHGAP33 ARHGAP6 ARID3B ARID5B ARL14EPL ARL9 ARR3 ARSD ARV1 ASS1 ATAD3A ATL3 ATOH8 ATP1A2 ATP6V1B2 ATPAF2 AVPR1A B4GALT4 B4GALT5 BAALC BABAM2 BACE2 BATF3 BCAS1 BCDIN3D BCL2L10 BCL3 BDKRB2 BECN1 BEGAIN BET1L BID BIRC3 BLVRA BMP4 BMP6 BTBD17 BTBD18 BUD23 C14orf119 C1QTNF6 C1R C1RL C1S C2 C20orf141 C22orf31 C2CD2 C2orf72 C3 C5AR1 C5orf58 C6orf132 C7 CA2 CA3 CAAP1 CABP4 CACNG5 CACNG8 CALHM2 CALHM6 CAMKK1 CAPN1 CARD10 CATSPERB CAV1 CAV2 CBFA2T2 CBR3 CBX8 CCDC148 CCDC160 CCDC171 CCDC192 CCDC25 CCDC33 CCDC68 CCL2 CCL20 CCN3 CCNH CD109 CD207 CD34 CD44 CD47 CD74 CD80 CD9 CDCP1 CDH15 CDHR3 CDYL CEBPD CELF6 CELSR3 CEP250 CEP78 CFAP107 CFAP410 CHCHD10 CHI3L1 CHI3L2 CHODL CHRM4 CHRNA9 CISH CKAP4 CLCA2 CLCF1 CLDN1 CLDN19 CLEC18B CLEC20A CLEC2B CLEC4D CLINT1 CLP1 CLPTM1L CNMD COL13A1 COLGALT2 CP CPA4 CPD CPN2 CPNE4 CPPED1 CPXM2 CPZ CRABP2 CRACR2A CRLF1 CRLS1 CRTC3 CRYBA2 CSAG3 CSF1R CSMD2 CSRP1 CTHRC1 CTLA4 CTRB2 CTSC CTSO CTSS CUTC CXCL1 CXCL13 CXCL2 CXCL5 CXCL6 CYB5R2 CYB5R5 CYBC1 CYP27A1 DAO DAZL DCAF4 DCAF5 DCDC2C DCPS DDOST DENND10 DEPDC5 DERL3 DES DHH DHRS1 DHRS9 DHX32 DHX37 DIO3 DIRAS3 DISP1 DKK1 DLK1 DLK2 DLL3 DNAH10 DNAH11 DNAH6 DNAJB11 DNAJB12 DNAJC10 DNASE1L1 DNASE1L2 DNPEP DOCK2 DPAGT1 DPH6 DPP4 DPPA2 DRAM1 DRC9 DRD4 DSG2 DTHD1 DUOXA2 DUS4L-BCAP29 DUSP19 DUSP22 DUSP3 DYNLT3 EARS2 ECHDC3 EDC3 EEPD1 EFEMP2 EFNA1 EGR1 EHF EIF5 ELAC2 ELAVL3 ELF3 ELK3 ELMOD1 ELMOD2 ELOVL1 ELOVL2 EMILIN2 ENPP1 EPHB1 EPN2 EPSTI1 EREG ERGIC3 ERICH2 ERRFI1 ERVFRD-1 ESM1 ETF1 ETNPPL ETV7 FA2H FAAP24 FABP5 FAM120B FAM174C FAM181A FAM181B FAM228A FAM246C FAM53A FAM81A FAM86B1 FAM90A20 FBLN5 FBXW9 FCER1G FECH FES FEV FGF17 FGF19 FGFBP2 FILIP1L FITM1 FKBP14 FKBP5 FKBP9 FLII FLNC FLT1 FMN1 FMO3 FNDC8 FNIP1 FOSB FOSL2 FOXA1 FOXD2 FOXE1 FOXF2 FOXI1 FPGS FRMD1 FRZB FSCN2 FUCA1 FUOM FURIN FUT6 FZD6 GABBR2 GABRG3 GABRQ GALK1 GALNT16 GALNT3 GASK1A GATA2 GATM GBP1 GBP2 GBP5 GCLM GCSAM GDF11 GFPT2 GGT5 GGTA1 GIMAP2 GIN1 GJA3 GLB1 GLP2R GLRX GNAT2 GNB2 GOLGA5 GOLGA6C GOLGA8T GPIHBP1 GPR108 GPR142 GPR156 GPR34 GPR39 GPX4 GPX5 GRHL1 GRIK5 GRM6 GRWD1 GSTM4 GSTO1 GSTZ1 GSX1 GYPC GZF1 H2AC14 H2BC18 H2BC6 H3-4 H3C2 H3C8 H4C8 HACD4 HACL1 HAS2 HCCS HEXB HFE HIBADH HLA-C HLA-DRB1 HLA-DRB5 HMBS HOXA10 HOXA11 HOXA3 HOXA5 HOXA9 HOXB2 HOXB8 HOXB9 HOXC13 HOXC6 HOXC9 HOXD4 HOXD8 HPS1 HPS3 HRCT1 HS3ST3A1 HSPA2 HTATIP2 HTR3A HTR3B HYCC1 IAH1 ICAM1 ICOSLG IER3 IFI16 IFI6 IFITM1 IFITM2 IFNA5 IFNE IFNGR2 IFTAP IGF2 IL13RA1 IL15 IL16 IL17RB IL17RE IL18R1 IL1R1 IL1RAP IL26 IL31RA IL32 IL34 IL4I1 IMMP2L INAFM1 INCA1 INHBA IP6K3 IQSEC2 IRAK3 IRF1 IRF2 IRF7 ISG20 ISM2 ITGA1 ITGB3 ITIH6 ITK ITPA ITPRIPL1 JAGN1 JAK3 JCHAIN JMJD6 JPH2 KAT2B KAZN KCNE1 KCNJ14 KCNJ16 KCNK13 KCNK2 KCTD11 KCTD9 KDELR2 KDM4D KDR KDSR KIAA0040 KIF13B KIF19 KIFC3 KLF10 KLF6 KLHL34 KLRF1 KRCC1 KREMEN1 KRT7 KRT81 KYAT3 LAMA1 LAMA3 LAMB1 LAMP3 LAPTM4A LASP1NB LATS2 LCLAT1 LCN2 LEPROT LGALS3 LGALS8 LGSN LHX6 LHX8 LIF LIMA1 LIPH LIPT2 LMAN1L LMF2 LNX1 LPCAT3 LRRC14B LRRC37A LRRC4 LRRIQ4 LSG1 LTV1 LY6H LY75 LY96 LYPLA2 LYSMD1 M1AP MAB21L4 MACROH2A2 MAEA MAL MALT1 MAMDC2 MAN1C1 MAP1LC3C MAP3K15 MAP3K6 MAP3K7 MARCHF3 MATN3 MBD3L3 MCAM MCMDC2 MCTP2 ME3 MEI1 MFSD1 MFSD12 MGAT1 MGAT4B MICAL3 MIDEAS MIF4GD MINPP1 MLPH MMP17 MMP19 MMP7 MORC2 MPHOSPH8 MPZ MREG MT1G MT1M MTDH MTHFD1L MTHFS MUL1 MVP MXRA5 MXRA7 MYADM MYH2 MYL11 MYL12A NAAA NADK NAGA NAGLU NAMPT NAPA NAT16 NBPF1 NCAN NDRG2 NDUFB9 NECTIN2 NEK1 NFKB1 NFKB2 NFKBIA NFKBIZ NGF NHLRC1 NIPAL2 NKX2-8 NKX3-2 NLGN3 NLRC4 NMRK1 NOC3L NOD1 NOMO1 NOP16 NPLOC4 NPNT NPS NPY2R NPY5R NRBP1 NRCAM NRG4 NRIP2 NT5E NTHL1 NTMT2 NTSR2 NUAK2 NUSAP1 NXPE3 OCEL1 OLFM2 OLIG1 OLIG2 OPHN1 OPRL1 OR2A7 OR3A2 OR52E2 OR52I1 OR7C1 ORAI1 OSBPL2 OSBPL3 OSBPL5 OSMR OSTM1 OTOGL OVCH1 OXSM OXT P2RX4 P4HB PAIP2B PARP11 PARP12 PARP15 PARS2 PARVA PBLD PBOV1 PCDH8 PCDHA8 PCGF6 PCSK5 PCSK6 PDE3A PDE4B PDE4D PDE7B PDE8B PDGFB PDGFRL PDLIM4 PEA15 PEDS1 PEG3 PEMT PEX11G PGBD2 PGCKA1 PI4K2A PI4K2B PIEZO2 PIGA PIGH PIGT PIM1 PIRT PKM PLA2G1B PLA2R1 PLAAT4 PLAT PLB1 PLBD2 PLD3 PLD5 PLEKHA4 PLEKHF1 PLIN2 PLP2 PLPP2 PLS3 PLSCR1 PMP22 PNO1 PODXL POGLUT3 POLRMT POMGNT1 PORCN POTEE POU2AF1 POU5F1 PPDPF PPM1L PPP1CB PPP1R13L PPP6R2 PRDM11 PRDM2 PRG4 PRKCA PROKR1 PROS1 PRPH PRR12 PRR16 PRR36 PRSS23 PRSS56 PRX PRXL2C PSMA5 PSMB8 PSMD7 PSME1 PTGDS PTGR1 PTGS1 PTP4A2 PTPRE PTPRM PTPRQ PTX3 PURG PUS7 PXDNL PXT1 PYCARD PYGL PZP QARS1 QPCT QPCTL R3HCC1L RAB20 RAB32 RAB42 RAB43 RABGAP1 RAD51D RAD9B RAG2 RALBP1 RAMP3 RARRES2 RASA3 RASD1 RBBP5 RBM24 RBM3 RBM4B RBM7 RBP1 RCAN1 RDH10 RDH13 RELB REM1 RER1 RETREG1 RFT1 RFTN1 RHBDD2 RHBDD3 RHBG RHOBTB1 RIN3 RINL RIPOR3 RLN1 RMDN1 RMDN2 RMP24 RNF144B RNF145 RNF19A ROPN1B RPH3A RPL22L1 RPS6KA3 RPS6KA4 RUNX2 SAXO3 SBNO2 SBSPON SCD5 SDC4 SDF4 SDR42E1 SDS SERPING1 SFXN3 SGPP2 SGSH SH2D1A SH2D3A SHANK1 SHC1 SHISA5 SIRPA SIRT4 SLC10A3 SLC10A4 SLC10A6 SLC11A2 SLC18B1 SLC22A4 SLC25A10 SLC25A13 SLC26A9 SLC30A7 SLC33A2 SLC35A2 SLC35B1 SLC35B3 SLC35D2 SLC35E3 SLC35H1 SLC36A4 SLC44A1 SLC61A1 SLC71A2 SLC9A1 SLC9A9 SMCO2 SMIM12 SMIM19 SMIM7 SMN1 SNRNP35 SNRPB SNTB2 SOCS1 SORT1 SP100 SP6 SPATA1 SPDYA SPDYE12 SPHK1 SPI1 SPOCD1 SPOCK2 SPP2 SPRY3 SPX SSR3 SSTR5 STAMBPL1 STAP2 STAT5A STEAP3 STH STK10 STOML2 STON1-GTF2A1L STX11 SUMF1 SUMF2 SURF1 SYNGR2 TACC2 TAF7L TAPBPL TAS2R1 TAS2R4 TASP1 TBX15 TBX19 TBX4 TBXA2R TBXT TC2N TCEAL8 TCEAL9 TCHH TENT5A TENT5B TESC TEX38 TEX54 TFPI2 TGFBI TLR2 TM2D2 TM9SF1 TMBIM4 TMED3 TMEM144 TMEM150A TMEM212 TMEM216 TMEM217 TMEM239 TMEM250 TMEM267 TMEM62 TMEM89 TMPRSS7 TNFAIP1 TNFAIP2 TNFAIP3 TNFRSF11B TNFRSF12A TNFRSF13C TNFRSF14 TNIP2 TNXB TOMM20L TPH2 TPM4 TPRG1 TPST2 TRADD TRAF6 TRAF7 TRAPPC3 TRIM43B TRIM58 TRIM74 TRIM75 TRMT61A TSBP1 TSPAN33 TSPO TSSK6 TTC27 TUBA1C TUBB6 TVP23B TXNRD2 TZMP1 UBXN6 UFSP2 UNC79 UNC93A UQCC1 UROD UROS USP26 VAMP5 VCL VEPH1 VIPAS39 VPREB3 VSTM1 WDR45B WNT10A XKR6 YIPF1 YIPF5 ZBTB42 ZKSCAN3 ZMAT4 ZNF114 ZNF221 ZNF233 ZNF285 ZNF404 ZNF501 ZNF518B ZNF544 ZNF563 ZNF586 ZNF665 ZNF837 ZNF844 ZNG1A ZSWIM5

Column: 41380_2026_3768_MOESM2_ESM.docx-9-Gene_Name
Genes (1349): A2M AARS2 ABAT ABCA1 ABCC3 ABCC4 ABCD1 ABCG8 ABI3BP ABRAXAS1 ACAN ACE ACOT8 ACOT9 ACSL5 ACSS3 ACTL6B ACTMAP ACVR2B ACVRL1 ADAM17 ADAM22 ADAM32 ADAMTS9 ADAMTSL5 ADAT3 ADCYAP1R1 ADGRB1 ADGRB3 ADGRG1 ADGRL4 ADGRV1 ADH1B ADPRH ADRA1A AFG1L AFG2B AGA AGAP2 AGPAT2 AHR AIMP2 AIRIM AK3 ALG1L2 ALG2 ALKBH2 ALOX12 ALOX15 ALPK1 ALPK2 AMDHD2 AMER2 AMHR2 AMIGO1 AMN1 ANGPT1 ANKRD13A ANKRD13B ANKRD33 ANKS1B ANPEP ANXA4 ANXA7 ANXA9 AOX1 AP4S1 APAF1 APC2 APCDD1L APH1A APH1B APLF APLNR APOBEC3B APOBEC3C APOBEC3G APOL1 APOL6 APOO AQP5 AQP7B ARHGAP1 ARHGAP17 ARHGAP29 ARHGAP32 ARHGAP33 ARHGEF37 ARHGEF7 ARID4A ARID5B ARK2C ARL4A ARR3 ARSD ASS1 ATAD3A ATAT1 ATCAY ATG13 ATL3 ATP1A2 ATP1B2 ATP5IF1 ATP6V0A4 AVPI1 AVPR1A B3GALT9 B4GALNT1 B4GALT4 BABAM2 BACE2 BAHCC1 BATF3 BCAS1 BCCIP BCKDHB BCL3 BCL7A BCO1 BDKRB1 BDKRB2 BECN1 BEGAIN BET1 BHLHE41 BICD1 BIRC3 BMP4 BMP6 BMP8B BPIFB1 BRSK1 BST2 BTBD17 BTC BTD BZW2 C10orf71 C11orf86 C11orf97 C12orf75 C15orf40 C16orf96 C17orf67 C1GALT1 C1QTNF6 C1R C1RL C1S C1orf21 C1orf54 C1orf74 C2 C22orf31 C2CD2 C2CD5 C2orf72 C3 C5AR1 C7 CA13 CA3 CA9 CAAP1 CACNA1B CACNA1H CACNG5 CACNG7 CACNG8 CADM1 CALB1 CALHM2 CALHM4 CALM1 CAMK2A CAMKK1 CAMP CAPSL CARD10 CASTOR1 CATSPERB CAV2 CBFA2T2 CBFA2T3 CBLN3 CBR3 CBX8 CCDC122 CCDC13 CCDC148 CCDC25 CCDC28A CCDC33 CCDC68 CCL18 CCL2 CCL28 CCN3 CCNH CCP110 CCT6B CD109 CD164 CD200R1 CD34 CD47 CD74 CDK14 CDK5R1 CDO1 CDRT15 CDYL CEBPB CEBPD CELF5 CELF6 CELSR3 CEMIP CEND1 CENPVL2 CEP250 CEP78 CERS2 CFAP107 CFAP410 CHD3 CHD9 CHI3L1 CHI3L2 CHMP1B CHODL CHRAC1 CHRFAM7A CHRNA9 CHST13 CIDEA CIROP CISH CITED1 CKAP4 CLCA2 CLDN1 CLEC18A CLEC18B CLEC18C CLEC2B CLINT1 CLIP4 CLPTM1L CNDP1 CNFN CNIH4 CNKSR2 CNMD CNTNAP1 CNTNAP2 CNTNAP3 CNTNAP3B COLGALT2 COPRS COX19 COXFA4L3 CP CPB1 CPD CPLX2 CPM CPNE4 CPNE6 CPPED1 CPVL CPXM1 CRACR2A CREG1 CRMP1 CRTAP CRTC3 CRYBA4 CSAG3 CSMD2 CSNK1A1L CSRP1 CSTF1 CTHRC1 CTSO CTSS CTXND1 CUL7 CUX1 CXCL1 CXCL11 CXCL16 CXCL2 CXCL5 CXCL6 CXCL9 CYB5R1 CYB5R5 CYP27A1 CYP2U1 CYP4Z1 DAPK1 DBI DBX2 DCAF4 DCAF5 DCT DDN DDOST DENND10 DENND2C DERL3 DES DGKB DGKI DHRS1 DHX32 DIO3 DIRAS3 DISP1 DISP3 DKK1 DLC1 DLG4 DLK1 DLL3 DMGDH DNAH3 DNAJC10 DNASE1L1 DNPEP DOCK2 DOCK4 DOLK DPAGT1 DPF3 DPH6 DPP4 DPYSL4 DQX1 DRAM1 DRAXIN DRC9 DRD4 DSG2 DSP DTWD2 DTX3L DUOXA2 DUS4L-BCAP29 DUSP15 DUSP19 DUSP3 DUSP6 DYNLT3 E2F5 ECEL1 ECHDC3 EDC3 EDEM1 EDIL3 EEPD1 EFEMP2 EHF EHMT2 EIF2AK4 EIF4A2 ELAC2 ELAVL3 ELF3 ELF4 ELFN2 ELK3 ELMOD1 ELMOD2 ELN ELOVL2 ELOVL3 ELP1 EMILIN2 EML3 EMSY ENPP1 ENTREP2 EPB41L3 EPHA3 EPHA5 EPHB1 EPHB3 EPN2 EPSTI1 ERCC6 ERMAP ERRFI1 ESPN ESRP2 ESYT2 ETF1 ETV7 EVX2 EXPH5 F2 F3 FA2H FAAH2 FAAP24 FABP12 FABP5 FABP7 FAM131B FAM13C FAM171A2 FAM180B FAM181B FAM53A FAM76A FAM81A FAM86B1 FAM89B FAM91A1 FBLN5 FBXO3 FBXO32 FBXO4 FBXO7 FBXW7 FCER1G FCHO1 FECH FES FEV FFAR4 FGF19 FGF2 FGFBP2 FGFR3 FIGN FITM1 FKBP14 FKBP4 FKBP9 FLVCR2 FMN1 FMNL3 FMO3 FNIP1 FOS FOSL2 FOXA1 FOXD2 FOXE1 FOXR1 FOXRED2 FPGS FREM2 FRMD8 FRMPD3 FRZB FSCN2 FTSJ3 FUOM FUT9 FYB1 FZD6 G0S2 G6PC2 GABBR1 GABBR2 GABRA6 GABRB3 GABRG3 GABRQ GALC GALNT1 GALNT16 GALNT5 GBP1 GBP2 GBP5 GCNT4 GCSAM GDF11 GDI1 GGACT GGTA1 GHSR GIMAP2 GJA3 GLB1 GLCE GLDN GLMP GLYATL2 GNA14 GNG7 GNGT2 GNL2 GNS GOLGA5 GOLGA6C GOLGA8T GPATCH1 GPBAR1 GPC2 GPCPD1 GPER1 GPHRA GPIHBP1 GPR12 GPR162 GPR34 GPR39 GPX4 GRAMD1B GREM1 GRHL1 GRIA2 GRIK2 GRIK3 GRIK5 GRIP1 GRM8 GRN GSDMC GSTA4 GSTK1 GSTM4 GSTZ1 GTF2H3 GYG2 GYPC GZF1 H2AC14 H2AC8 H2BC6 H3-7 H3C6 H4C14 H4C5 H4C8 HACD2 HACD4 HACL1 HAS2 HCCS HCN4 HDGFL3 HECTD4 HES2 HES4 HES5 HESX1 HEXB HFE HIBADH HINT2 HIP1R HIRIP3 HK3 HLA-C HLA-DMA HLA-DOA HLA-DQA1 HLA-DQB1 HLA-DRB1 HLA-DRB5 HLA-G HMCN2 HMGCL HMGCS1 HMOX1 HNRNPA3 HNRNPH3 HOMER1 HOMER2 HOPX HOXA10 HOXA2 HOXA3 HOXA9 HOXB9 HOXC13 HOXC4 HOXC6 HOXC9 HOXD4 HOXD8 HPS1 HSH2D HSPA1L HSPA2 HSPH1 HTATIP2 HTR1B HTR3B HYCC1 IAH1 ICAM1 ICAM5 ICOSLG IER3 IFI16 IFI35 IFITM1 IFITM2 IFNGR2 IGDCC3 IGDCC4 IGF2 IGFALS IGFBP1 IGFBP4 IL12RB2 IL13RA1 IL15 IL16 IL17RB IL17RC IL17RE IL18R1 IL1R1 IL1RAPL1 IL2RB IL31RA IL32 IL34 IL4I1 IL7 IMMP1L IMMP2L INCA1 INPP5B INSR IP6K2 IP6K3 IQCB1 IRAK3 IRAK4 IRF1 IRF2 IRF6 IRF7 ISM2 ITGA1 ITIH3 ITIH6 ITK ITPRIPL1 ITPRIPL2 JAK3 JCHAIN JDP2 JMJD6 JMJD8 JPH2 JPH4 KALRN KAZN KCNC3 KCND1 KCND3 KCNH3 KCNIP2 KCNJ1 KCNJ16 KCNK10 KCNK17 KCNK2 KCNQ2 KCNQ5 KCTD11 KCTD18 KDM4D KDSR KERA KHDRBS3 KIAA0825 KIAA1217 KIAA1549L KICS2 KIF13B KIF4B KLF12 KLF9 KLHL21 KLHL38 KLK14 KLRC3 KMT2D KRCC1 KREMEN1 KRT7 KRT77 KYAT3 LACTB2 LAMA1 LAP3 LAPTM4A LARP4 LASP1NB LATS1 LBHD2 LCN2 LCNL1 LDB3 LDLRAP1 LGALS3 LGALS8 LGSN LIMA1 LIN7A LINS1 LIPE LIPH LIPT2 LMLN LMOD3 LONP2 LONRF3 LOXL4 LPCAT3 LPO LRCH3 LRIT2 LRP8 LRRC14B LRRC31 LRRC37A LRRC4 LRRC74A LRRC8C LRRCC1 LRRIQ4 LSG1 LTAP1 LTF LTV1 LY6L LY96 LYSMD1 M1AP MAGEB17 MAGEC3 MAL MALT1 MAMDC2 MAN1C1 MAN2B1 MANSC4 MAP1LC3C MAP3K6 MAP3K7CL MARCHF10 MARCHF3 MARCKS MATN3 MBD3L3 MBNL1 MCAM MCTP2 MDFIC2 MEAK7 MED18 MEPE MFSD2B MGAT1 MGAT4B MGLL MGMT MIA2 MICAL3 MIDEAS MIF4GD MINPP1 MKX MLPH MMD2 MMP15 MMP17 MMP19 MMP24OS MNX1 MOCOS MPC1L MPHOSPH8 MPL MPPE1 MPV17L MPZL1 MRC2 MREG MRLN MRRF MSR1 MT1E MT1M MT3 MTARC1 MTMR14 MTSS1 MTTP MUC5B MVP MX1 MXRA5 MYBPC3 MYH10 MYH2 MYL1 MYL12A MYLK3 MYO18A MYOT MZB1 NAALADL2 NAGA NAGLU NALF1 NAMPT NAPA NAT16 NBPF1 NCAM1 NCAN NCDN NCOA3 NDP NDRG2 NEK1 NEU4 NEURL4 NFE2L2 NFKB1 NFKB2 NFKBIA NFKBIZ NGEF NHERF4 NHLRC1 NIPAL1 NIPAL2 NLGN3 NLRC4 NLRP3 NMNAT1 NMRAL1 NMUR1 NNMT NOC3L NOD1 NOG NOL4L NPHP4 NPLOC4 NPNT NPY1R NPY5R NR4A3 NREP NRXN2 NRXN3 NSG2 NSMCE2 NT5DC1 NT5DC4 NUAK2 NUDT18 NUP133 NXPE3 NXT2 OCA2 OCSTAMP OGN OLFM2 OLIG2 OPHN1 OPTC OR3A2 OR52N4 OR7C1 OSBPL2 OSBPL3 OSBPL9 OSMR OTUB2 OXCT1 OXT P2RX4 P2RY14 PABPC4L PACSIN2 PAFAH2 PAIP2B PAK5 PANK4 PAQR8 PARN PARP10 PARP11 PARP12 PARP15 PARVA PAX5 PBLD PCDH20 PCDH8 PCGF5 PCGF6 PCK1 PCNT PCP4 PCSK5 PCSK6 PDCD1 PDE10A PDE3A PDE4B PDE4D PDE4DIP PDE7B PDE8B PDGFB PDGFRL PDHA1 PDIA5 PDZK1IP1 PDZRN4 PEA15 PEAK1 PECAM1 PEG3 PGC PGPEP1 PGRMC2 PHF11 PHF20L1 PHYH PHYHIPL PIEZO2 PIGB PIGT PIK3AP1 PIM2 PKLR PKP3 PKP4 PLA2G4D PLA2R1 PLAAT2 PLAAT4 PLAAT5 PLAT PLB1 PLBD2 PLD2 PLD3 PLD5 PLEKHA2 PLEKHA4 PLEKHF1 PLEKHG4B PLEKHO2 PLIN2 PLPPR5 PLS3 PLSCR1 PMF1 PNLDC1 PODXL POGLUT3 POMC POP1 POTEI PPDPF PPID PPM1E PPM1L PPP1CB PPP1R3B PPP2R1B PRDM11 PRDM2 PRDX4 PRG4 PRICKLE3 PRKAG3 PRKCA PROB1 PROS1 PRPH PRPSAP2 PRR12 PRR36 PRRT1 PRSS23 PRSS56 PRUNE2 PRX PSMB10 PSMB8 PSMD7 PSMD9 PTBP3 PTGDS PTGFRN PTGR1 PTGR3 PTGS1 PTK2B PTP4A2 PTPRM PTPRO PTPRQ PURG PXDNL PXMP4 PXT1 PXYLP1 PYCARD PZP QARS1 QNG1 QPCT QPCTL QPRT QRICH2 R3HCC1L R3HDM1 RAB20 RAB29 RAB32 RAB42 RAB43 RABGAP1 RAD9B RALBP1 RAMP3 RAP1GAP2 RARRES2 RASD1 RASEF RASGRF1 RASSF2 RAVER2 RBBP7 RBM15 RBM24 RBM3 RBM41 RBM47 RBM48 RBM4B RBM7 RBMS1 RBP1 RBP4 RCAN1 RDH10 RELA RELB RELL1 RETREG1 REXO2 RFPL4B RFT1 RHBDD3 RHBDF2 RHBG RHOBTB1 RIMBP3B RIN3 RINL RIPK1 RIPOR3 RMDN2 RNASE7 RNF128 RNF145 RNF149 RNF19A ROBO1 ROBO2 ROM1 RPF2 RPL26 RUNX2 SAT1 SBSPON SCD5 SCG3 SCIN SCPEP1 SCRT2 SDC4 SDK1 SDR42E1 SEMA6B SEMG2 SERPINB1 SERPINB6 SERPING1 SERTM2 SEZ6 SGCE SGPL1 SGPP2 SGSH SH2B2 SH2D4A SHANK1 SHANK2 SHC1 SHISA8 SHMT1 SIGLEC10 SIK2 SIRPB1 SIRT4 SLC10A4 SLC11A2 SLC14A2 SLC18B1 SLC24A1 SLC25A13 SLC25A21 SLC26A2 SLC2A10 SLC30A7 SLC35A2 SLC35B1 SLC35D2 SLC35E3 SLC35F6 SLC35H1 SLC36A4 SLC37A1 SLC38A5 SLC51B SLC6A11 SLC7A10 SLC7A2 SLC7A5 SLC7A8 SLC8B1 SLC9A1 SLCO1B1 SLCO1C1 SLIT1 SMAP2 SMCO2 SMIM10 SMIM19 SMIM3 SMIM7 SMUG1 SOAT2 SOD2 SOSTDC1 SOWAHB SP100 SP140L SP6 SPATA12 SPATA3 SPDYA SPHK1 SPI1 SPMAP2L SPOCK2 SPON2 SPP2 SRC SRL SRPRA SRRM4 SSPN ST6GALNAC2 STAMBPL1 STAP2 STAT5A STEAP1B STEAP3 STIM2 STK24 STMN4 STX11 SULT1C2 SUMF1 SUMF2 SUSD1 SYNGR2 SYT8 TACC2 TACSTD2 TAF7L TAPBPL TAS2R4 TASP1 TBC1D20 TBCK TBL1X TBX15 TBX19 TBX6 TC2N TCEAL9 TCTN3 TEK TENT5A TENT5B TESC TET3 TEX15 TFB2M TFPI2 TFRC TGFBI TGM5 THBS2 TICAM1 TIMM21 TLR2 TLX1 TM9SF1 TMBIM4 TMCO4 TMEM139 TMEM144 TMEM145 TMEM150A TMEM154 TMEM192 TMEM212 TMEM216 TMEM223 TMEM229A TMEM239 TMEM267 TMEM38A TMEM62 TMEM65 TMEM79 TMEM89 TMPRSS11F TMPRSS15 TMPRSS7 TMSB15A TNFAIP2 TNFRSF10A TNFRSF11B TNFRSF13C TNFSF14 TNIP2 TNNT1 TNS4 TNXB TOM1 TOMM20L TOP2B TP53 TPM4 TPRG1 TPST2 TRADD TRAF3IP3 TRAF7 TRAPPC5 TRAPPC6A TRIM71 TRIM74 TRIM9 TRIML2 TRMO TRPV2 TSNAX TSPAN5 TSPAN7 TSPO TTBK1 TTC39C TTC8 TTLL7 TUBB8 TVP23B TVP23C-CDRT4 TXLNA TXNIP TXNRD2 TXNRD3 TYW1 UACA UBA3 UBE2O UGT8 ULBP1 UNC119 UNC13A UNC79 UNC93A UPP2 UROD USP3 UST UTP15 VAMP3 VAMP5 VCF2 VEPH1 VIPAS39 VNN2 VPREB3 VSTM1 VWA1 VWF WASF1 WASF3 WASHC2C WDR4 WFDC3 WNT10A WNT7B WSCD2 WTAP XBP1 XKR9 XPO1 YIPF1 YME1L1 ZBED3 ZBTB34 ZBTB42 ZC3H11A ZC4H2 ZDHHC14 ZFP69B ZKSCAN7 ZNF197 ZNF221 ZNF235 ZNF239 ZNF250 ZNF285 ZNF665 ZNF706 ZNG1A ZSCAN31 ZSCAN32 ZSWIM5

Column: 41380_2026_3768_MOESM2_ESM.docx-12-NPC_1
Genes (15): ASPM AURKB CDCA2 CKAP2L DLGAP5 HJURP KIF18B KIF20A KIF2C KIFC1 MKI67 PIMREG RRM2 SPC25 TOP2A

Column: 41380_2026_3768_MOESM2_ESM.docx-12-NPC_2
Genes (12): BHLHE40 BTG2 DHRS3 EGFR GSX1 HES5 MFNG MYCL NPPA PAX7 PLP1 SOX3

Column: 41380_2026_3768_MOESM2_ESM.docx-12-NPC_gl
Genes (14): AGT ANXA1 APOE AQP4 CFAP126 DYNLT5 GFAP IFITM2 IFITM3 MYOF PLAAT4 PTGDS S100A11 SAMD9L

Column: 41380_2026_3768_MOESM2_ESM.docx-12-IN_Early_1
Genes (14): ELMO1 IL1RAPL2 LHFPL6 LURAP1L MYO3B NEUROD2 PLSCR5 PPP1R1B PRSS12 SLC27A6 SSTR2 TNMD TSHZ1 UNC5C

Column: 41380_2026_3768_MOESM2_ESM.docx-12-IN_Early_2
Genes (11): BHLHE22 CACNG3 CMTM7 LBX1 NHLH1 NTRK1 PAX2 PRPH ROBO3 ROBO4 SLC6A5

Column: 41380_2026_3768_MOESM2_ESM.docx-12-IN_Early_3
Genes (8): ARSF CHST8 CRISPLD2 DPF3 ECEL1 LMO2 NTNG2 RPS6KA1

Column: 41380_2026_3768_MOESM2_ESM.docx-12-IN_Mid_1
Genes (12): ALKAL2 CA8 GPR149 HS6ST3 IKZF1 ISL1 LHFPL2 MCTP1 PCP4 SKOR2 SLC35F3 UNC5C

Column: 41380_2026_3768_MOESM2_ESM.docx-12-IN_Mid_2
Genes (8): ADRA2A DACT1 DPP6 NRGN PDE1C SIX3 TMTC1 ZNF503

Column: 41380_2026_3768_MOESM2_ESM.docx-12-In_SST
Genes (9): ALK CASZ1 DIRAS3 GRIN2A PAPPA2 SIX2 SST ST3GAL1 TRIM67

Column: 41380_2026_3768_MOESM2_ESM.docx-12-EX_Mid_1
Genes (14): ADCY8 ASIC4 COL14A1 COL23A1 CYP26A1 GLYATL1 IRX4 KCNG3 LMX1A LYPD6 MAB21L1 SGCZ SLC17A8 SPP1

Column: 41380_2026_3768_MOESM2_ESM.docx-12-EX_Mature_1
Genes (13): ACTA1 ADCYAP1 ARHGAP36 CALB2 CALCR FGF10 GABRQ GPR22 MC4R STC1 TH TTC29 VWC2

Column: 41380_2026_3768_MOESM2_ESM.docx-12-EX_Mature_2
Genes (10): ACTG2 ANKRD30BL BDNF GABRB1 HTR2C MXRA5 NPB PDGFB SNCG TAC1
